Gene lists read by software from the paper's tables and supplementary files (Rummagene). Names were converted to human gene symbols, whatever the organism studied; row order is not kept.

Genes (11): DGAT1, DHCR24, DHFR, DHODH, G6PD, GART, GCH1, LSS, MAOA, ME1, PFKFB3
Column: v1.xml-Table_1-Genes

Paper: PMC9937563
